Gene lists read by software from the paper's tables and supplementary files (Rummagene). Names were converted to human gene symbols, whatever the organism studied; row order is not kept.

Genes (14): SMARCD3 EGR1 SOX10 PLCL1 PRRX1 CST7 PI3 OSBPL5 ADTRP ROPN1B TGFBI GRIN3B IPCEF1 SIGLEC1
Column: 12672_2023_Article_725.pdf-1-Table_2_Differentially_expressed_genes_DEGs_identified_in_this_study

Genes (14): TMEM74B IL36A RIPK1 EMP1 SPINK5 APOE FOSB AGT EVA1B IL1RN GLIS2 ENPP2 CHRND IGSF3
Column: 12672_2023_Article_725.pdf-2-Table_2_continued_; 12672_2023_Article_725.pdf-2-Unnamed_0; 12672_2023_Article_725.pdf-2-Unnamed_7

Genes (8): FOSB APOE IGSF3 EMP1 IL1RN CHRND AGT ENPP2
Column: 12672_2023_Article_725.pdf-2-Unnamed_11

Genes (14): CHRNB2 LCN2 C1QC VSIG4 CXCL8 TCF7L1 PDZD9 RNASE7 SPRR3 GRIN2C SPRR2D CTLA4 VCAM1 COXFA4L3
Column: 12672_2023_Article_725.pdf-3-Table_2; 12672_2023_Article_725.pdf-3-_continued_; 12672_2023_Article_725.pdf-3-Unnamed_6

Genes (14): CRCT1 ADCY5 TMPRSS9 LYPD2 KRT78 TMPRSS11B CIMAP1A GIMAP8 ZACN FOS C1QA KRT13 SRPK3 SIGLEC15
Column: 12672_2023_Article_725.pdf-4-Table_2_continued_; 12672_2023_Article_725.pdf-4-Unnamed_0; 12672_2023_Article_725.pdf-4-Unnamed_7

Genes (7): NDUFC2-KCTD14 RPL36A-HNRNPH2 SPDYE2 CERS1 TEX52 SPRR2A SMTNL1
Column: 12672_2023_Article_725.pdf-5-Unnamed_0

Genes (34): GLIS2 OSBPL5 CHRND TCF7L1 PI3 SOX10 TMEM74B TGFBI APOE IGSF3 SIGLEC1 IPCEF1 LCN2 C1QC SMARCD3 PRRX1 EVA1B CST7 IL1RN EMP1 IL36A PLCL1 SPINK5 FOSB CHRNB2 PDZD9 ADTRP AGT VSIG4 RIPK1 ENPP2 ROPN1B EGR1 GRIN3B
Column: 12672_2023_Article_725.pdf-6-Table_2_continued_

Genes (29): ZACN ADCY5 CRCT1 SMTNL1 KCTD14 TEX52 KRT78 SRPK3 SPDYE2 COXFA4L3 VCAM1 CIMAP1A C1QA SPRR3 HNRNPH2 GRIN2C SPRR2A TMPRSS9 CXCL8 LYPD2 TMPRSS11B RNASE7 CERS1 CTLA4 SIGLEC15 FOS KRT13 GIMAP8 SPRR2D
Column: 12672_2023_Article_725.pdf-7-Table_2_continued_

Paper: PMC10353973
